Paper: PMC11077654
Source: Rummagene, which extracts columns of genes from supplementary tables. Genes are given as human symbols even where the study used another organism, and not in the table's order.

Column: ADVS-11-2306622-s001.pdf-0-mRNA
Genes (6): GAPDH, KCNJ13, CLIC6, ATP1A1, OSR1, CD86
